Gene lists read by software from the paper's tables and supplementary files (Rummagene). Names were converted to human gene symbols, whatever the organism studied; row order is not kept.

Genes (26): PCK2, XBP1, EGR2, PPARA, GOT1, LMX1B, NCOA1, NR3C1, EGR1, ECSIT, TCF7, SUCLG1, PPP2R3B, ATF3, KLF4, MLXIP, NCOR1, ABL1, HNF4A, IVD, POU5F1, FOSB, NR3C2, PPARG, ACAA1, JUN
Column: research.0743.f1.pdf-1-Key_regulator; research.0743.f1.pdf-2-Key_regulator

Paper: PMC12202884
